Paper: PMC9931195
Source: Rummagene, which extracts columns of genes from supplementary tables. Genes are given as human symbols even where the study used another organism, and not in the table's order.

Column: fonc-13-1043160.nxml--Unnamed_0
Caption: MSH4, MLH3, and SPO11 were identified closely associated with the prognosis of mCRC ( **Table 2**)  Univariate and multivariate Cox regressions analysis of differentially expressed DDR genesgeneNameEME2MSH4MLH3SPO11WDR48EME1RAD23BFANCD2FAN1BRCA1PPP4R1POLD1DCLRE1CRBX1PER2
Genes (15): RAD23B, MLH3, SPO11, RBX1, DCLRE1C, EME1, BRCA1, FANCD2, MSH4, PPP4R1, EME2, WDR48, PER2, POLD1, FAN1
